Paper: PMC11910939
Gene lists read by software from the paper's tables and supplementary files (Rummagene). Names were converted to human gene symbols, whatever the organism studied; row order is not kept.

Column: dddt-19-1839.nxml-Table_1-Key_Targets_in_CRC
Genes (5): TNF, MMP2, CASP3, CYP27B1, MDM2
